Paper: PMC9492734
Source: Rummagene, which extracts columns of genes from supplementary tables. Genes are given as human symbols even where the study used another organism, and not in the table's order.

Column: 43856_2022_182_MOESM3_ESM.xlsx-Figure2c-Gene_number_and_list_displayed_in_Venn_diagraph_Figure_2c
Caption: information and corresponding clinical characteristics from Beltran cohort castration-resistant neuroendocrine prostate cancer13, Stand Up **2**  Supplementary Data 2
Genes (7): DPYSL3, LHX2, ARHGEF2, GNG4, EPHB2, APBB1, FYN

Column: 43856_2022_182_MOESM3_ESM.xlsx-Figure2c-Unnamed_1
Caption: information and corresponding clinical characteristics from Beltran cohort castration-resistant neuroendocrine prostate cancer13, Stand Up **2**  Supplementary Data 2
Genes (18): ZSWIM4, ADRA2B, SEMA6C, PTK7, SPTBN4, WNT9A, SEMA4C, AGT, KIF1A, DLG4, SEMA4F, NKX2-2, GNAI1, PLXND1, RAB17, ITGA3, MAP2, FOXO6

Column: 43856_2022_182_MOESM3_ESM.xlsx-Figure2c-Unnamed_2
Caption: information and corresponding clinical characteristics from Beltran cohort castration-resistant neuroendocrine prostate cancer13, Stand Up **2**  Supplementary Data 2
Genes (13): NFATC4, CEBPB, SYP, L1CAM, GPRC5B, INHBE, S100A9, RASAL1, FGFR4, CHRNA3, ITM2C, GNAL, BRSK1

Column: 43856_2022_182_MOESM3_ESM.xlsx-Figure2c-Unnamed_3
Caption: information and corresponding clinical characteristics from Beltran cohort castration-resistant neuroendocrine prostate cancer13, Stand Up **2**  Supplementary Data 2
Genes (57): NKX2-1, CDC20, BRINP1, TUBB2B, ID2, MFSD2A, GFI1, GAD1, CDK5R1, CAMK1D, SYT1, ID4, NR2F1, ROBO1, SOX2, PLXNA2, FKBP1B, E2F1, DPYSL2, CHRNB2, PROM1, ROR2, HDAC2, SNAP25, TIAM1, MARK1, HOXD10, PAK3, UNC13A, CCNE2, KDM2B, PROX1, ECT2, RACGAP1, S1PR2, SYNGAP1, TCF19, ARSB, E2F3, NCAM1, TOX, B4GALT5, LMO4, E2F2, ORC3, ETV5, NRCAM, RND2, FZD1, RRM1, NEGR1, INSM1, RIMS2, EZH2, SOX4, NEUROD1, SF3A2

Column: 43856_2022_182_MOESM3_ESM.xlsx-Figure2c-Unnamed_4
Caption: information and corresponding clinical characteristics from Beltran cohort castration-resistant neuroendocrine prostate cancer13, Stand Up **2**  Supplementary Data 2
Genes (128): SEZ6, CAMK1D, ECT2, ID4, SEMA6C, EPHB2, TCF19, GNAL, SF3A2, KIAA0408, B4GALT5, NEGR1, SOX2, ITGA3, FZD1, MAP10, ZSWIM4, NR2F1, ST8SIA3, FYN, BRSK1, HDAC2, MYCN, SYT11, FOXO6, GNG4, FGFR4, DNMT1, SEM1, LHX2, ADRA2B, NKX2-2, RAB17, PLXND1, SNAP25, SPTBN4, UNC13A, INHBE, PAK3, SCG3, HOXB13, CEBPB, GPRC5B, DPYSL2, SYT1, NKX2-1, E2F3, PROX1, SVOP, DPYSL3, CDC20, HOXD10, RACGAP1, NRCAM, ROR2, SEC11C, AURKA, FKBP1B, KLK3, APBB1, KCNB2, JAKMIP2, EZH2, NFATC4, TUBB2B, KDM2B, GFI1, FOXA1, LMO4, ARSB, PLXNA2, GNAO1, MTCL3, ASXL3, SYNGAP1, ITM2C, NKX3-1, MARK1, AGT, AR, S1PR2, KIF1A, ARHGEF2, L1CAM, CHRNA3, BRINP1, TIAM1, SEMA4C, NCAM1, KLK2, PCSK1, RND2, SYP, RRM1, ETV5, ID2, E2F2, TRIM9, NRSN1, KCND2, TOX, INSM1, CAND2, SOX4, CDK5R1, PTK7, GPX2, MFSD2A, S100A9, E2F1, SEMA4F, MAP2, RGS7, ROBO1, RASAL1, RIMS2, CARMIL3, PROM1, WNT9A, NEUROD1, GATA2, ORC3, TMPRSS2, GNAI1, GAD1, DLG4, CHRNB2, CCNE2

Column: 43856_2022_182_MOESM3_ESM.xlsx-Figure3a-Source_RNA_seq_data_displayed_in_Figure3a_heatmap
Caption: information and corresponding clinical characteristics from Beltran cohort castration-resistant neuroendocrine prostate cancer13, Stand Up **2**  Supplementary Data 2
Genes (89): ORC3, GNG4, LMO4, GFI1, NKX3-1, PLXND1, RACGAP1, ECT2, ARSB, GATA2, MARK1, GAD1, ZSWIM4, ROR2, PLXNA2, RND2, TIAM1, RAB17, FYN, E2F2, KDM2B, NKX2-1, CCNE2, ETV5, NEUROD1, SPTBN4, ITGA3, HOXB13, TOX, ARHGEF2, ROBO1, SNAP25, NKX2-2, E2F3, EPHB2, NCAM1, FOXO6, MFSD2A, TMPRSS2, FKBP1B, NR2F1, DPYSL3, SOX4, UNC13A, AR, SOX2, RIMS2, CDC20, PAK3, TUBB2B, KLK2, CHRNB2, SF3A2, EZH2, SEMA6C, SYT1, PROM1, AGT, B4GALT5, BRINP1, PTK7, KLK3, WNT9A, E2F1, NEGR1, CAMK1D, DPYSL2, MAP2, HOXD10, NRCAM, GNAI1, ID4, INSM1, LHX2, RRM1, ADRA2B, FZD1, APBB1, SEMA4C, HDAC2, KIF1A, SYNGAP1, ID2, S1PR2, PROX1, DLG4, CDK5R1, SEMA4F, TCF19

Column: 43856_2022_182_MOESM3_ESM.xlsx-Figure3b-Source_RNA_seq_data_displayed_in_Figure3b_heatmap
Caption: information and corresponding clinical characteristics from Beltran cohort castration-resistant neuroendocrine prostate cancer13, Stand Up **2**  Supplementary Data 2
Genes (84): DPYSL3, SF3A2, ROBO1, HOXB13, MFSD2A, PAK3, S1PR2, EZH2, BRSK1, INSM1, APBB1, TUBB2B, NCAM1, INHBE, PROM1, PROX1, NKX2-1, KLK2, BRINP1, CDK5R1, GAD1, PLXNA2, EPHB2, NKX3-1, SYT1, FYN, SYP, ROR2, KLK3, GNG4, NR2F1, FKBP1B, B4GALT5, NEGR1, E2F1, RACGAP1, KDM2B, LMO4, FGFR4, RASAL1, ITM2C, RND2, HOXD10, GFI1, GPRC5B, SOX4, NRCAM, NFATC4, S100A9, CAMK1D, RRM1, ORC3, TIAM1, CHRNA3, HDAC2, E2F3, SNAP25, DPYSL2, LHX2, GNAL, MARK1, L1CAM, FZD1, E2F2, ARHGEF2, SOX2, ETV5, RIMS2, CEBPB, UNC13A, NEUROD1, ECT2, CHRNB2, CCNE2, CDC20, TCF19, TOX, SYNGAP1, AR, ARSB, GATA2, TMPRSS2, ID2, ID4

Column: 43856_2022_182_MOESM3_ESM.xlsx-Figure4a-Source_RNA_seq_data_displayed_in_Figure4a_heatmap; 43856_2022_182_MOESM3_ESM.xlsx-Figure4c-Source_RNA_seq_data_displayed_in_Figure4c_heatmap
Caption: information and corresponding clinical characteristics from Beltran cohort castration-resistant neuroendocrine prostate cancer13, Stand Up **2**  Supplementary Data 2
Genes (102): GNAL, FZD1, TCF19, HOXB13, ECT2, SF3A2, ZSWIM4, CHRNA3, NEGR1, EZH2, NKX3-1, SEMA4F, NR2F1, CAMK1D, WNT9A, ID2, GFI1, PLXND1, ETV5, MFSD2A, SEMA6C, CEBPB, ROR2, RASAL1, NEUROD1, RAB17, RACGAP1, TOX, S1PR2, GPRC5B, CCNE2, NCAM1, UNC13A, GNAI1, KLK2, SOX4, ROBO1, GNG4, SEMA4C, ADRA2B, TMPRSS2, FGFR4, INHBE, RIMS2, ITGA3, MAP2, FYN, SPTBN4, GAD1, S100A9, KLK3, ID4, DLG4, CHRNB2, FOXO6, E2F3, ORC3, ARSB, SNAP25, PROM1, AR, HOXD10, CDK5R1, TUBB2B, LMO4, TIAM1, AGT, CDC20, ARHGEF2, KIF1A, PTK7, E2F2, BRINP1, PROX1, DPYSL2, SYP, RND2, INSM1, NRCAM, SYT1, PLXNA2, E2F1, SOX2, SYNGAP1, HDAC2, FKBP1B, NKX2-2, RRM1, B4GALT5, GATA2, L1CAM, BRSK1, DPYSL3, APBB1, MARK1, EPHB2, KDM2B, PAK3, LHX2, ITM2C, NKX2-1, NFATC4

Column: 43856_2022_182_MOESM3_ESM.xlsx-Figure6e-Figure_6_e
Caption: information and corresponding clinical characteristics from Beltran cohort castration-resistant neuroendocrine prostate cancer13, Stand Up **2**  Supplementary Data 2
Genes (6): SYP, NKX3-1, AR, ENO2, CHGA, ARHGEF2

Column: 43856_2022_182_MOESM3_ESM.xlsx-Suppl_Figure4-Unnamed_1
Caption: information and corresponding clinical characteristics from Beltran cohort castration-resistant neuroendocrine prostate cancer13, Stand Up **2**  Supplementary Data 2
Genes (95): SYNGAP1, CDC20, KLK3, E2F3, ORC3, ID4, DPYSL2, SEMA6C, LMO4, E2F2, PCSK1, ID2, NEUROD1, TUBB2B, HOXB13, INSM1, CHRNA3, RRM1, B4GALT5, HOXD10, E2F1, CDK5R1, ARHGEF2, GATA2, SNAP25, GNAI1, RACGAP1, INHBE, NEGR1, LHX2, RGS7, EZH2, DPYSL3, NFATC4, AR, RND2, RIMS2, SEZ6, GFI1, DLG4, NKX2-2, JAKMIP2, SCG3, TOX, KIF1A, CAND2, TCF19, SEMA4F, GNAL, SEC11C, HDAC2, ASXL3, EPHB2, NKX3-1, NCAM1, AURKA, TIAM1, WNT9A, KLK2, SYP, CARMIL3, GPRC5B, MARK1, KIAA0408, NRSN1, BRSK1, TMPRSS2, KCNB2, DNMT1, NRCAM, CHRNB2, APBB1, PROX1, ECT2, SOX2, CCNE2, MFSD2A, ROBO1, GPX2, CAMK1D, MAP2, L1CAM, ROR2, ETV5, RASAL1, UNC13A, KDM2B, GAD1, PLXNA2, NR2F1, FYN, SYT11, GNG4, SEMA4C, ARSB

Column: 43856_2022_182_MOESM2_ESM.xlsx-Sheet1-Supplementary_Data_Neural_lineage_signature_95_gene_list
Caption: that 239 genes were differentially upregulated in t-SCNC groups in the Aggarwal study and **1**  Supplementary Data 1
Genes (95): PROM1, HOXD10, PROX1, NCAM1, RND2, ID2, CAMK1D, ECT2, RRM1, FGFR4, INSM1, MARK1, TUBB2B, GNAI1, ADRA2B, SYP, DPYSL2, NFATC4, PAK3, AGT, EZH2, NEUROD1, TCF19, CCNE2, NKX2-2, KDM2B, ARHGEF2, SOX2, SPTBN4, NR2F1, UNC13A, PLXND1, APBB1, NKX2-1, ROBO1, ARSB, SNAP25, SOX4, GFI1, S1PR2, DPYSL3, CEBPB, SEMA4F, CDC20, FYN, RAB17, ROR2, NRCAM, GNG4, INHBE, E2F2, B4GALT5, RASAL1, EPHB2, SEMA6C, KIF1A, LMO4, LHX2, E2F1, MFSD2A, SYT1, RIMS2, TOX, NEGR1, PTK7, CHRNB2, BRINP1, CHRNA3, FZD1, MAP2, PLXNA2, ORC3, CDK5R1, WNT9A, ETV5, ZSWIM4, GAD1, TIAM1, E2F3, RACGAP1, GNAL, HDAC2, BRSK1, DLG4, FKBP1B, S100A9, SF3A2, L1CAM, ITGA3, SEMA4C, ID4, ITM2C, GPRC5B, SYNGAP1, FOXO6
